Paper: PMC9036163
Source: Rummagene, which extracts columns of genes from supplementary tables. Genes are given as human symbols even where the study used another organism, and not in the table's order.

Column: 6184802.f1.txt--gene
Caption: Supplementary Materials S1: necroptosis gene set from Kyoto Encyclopedia of Genes and Genomes Pathway databases  Click here for additional data file
Genes (159): RIPK1, MAPK9, BIRC2, RBCK1, CHMP1B, FAS, VDAC2, RIPK3, PYGB, CHMP2B, XIAP, CHMP4A, VPS4B, IFNA2, H2AC19, SMPD1, H2AC13, CHMP1A, AIFM1, TNFRSF10B, CHMP4C, MAPK10, PLA2G4C, GLUD1, USP21, FADD, IFNA4, HSP90AA1, ALOX15, FASLG, FTH1, IFNA1, TNFAIP3, CHMP5, GLUD2, STAT5B, IFNGR1, H2AX, STAT5A, TLR4, SLC25A4, CAMK2G, DNM1L, CAPN1, MACROH2A1, PPIA, TICAM2, IFNAR1, PYCARD, FAF1, IL33, HSP90AB1, VDAC3, TNFRSF10A, H2AC14, JAK2, IFNA6, RNF31, IFNAR2, CHMP4B, CYLD, STAT3, H2AC15, SPATA2L, CAMK2B, CHMP2A, TNFRSF1A, H2AC8, MLKL, H2AC21, CHMP6, TRADD, TNF, PGAM5, IFNB1, VPS4A, HMGB1, SPATA2, TICAM1, MACROH2A2, STAT2, BCL2, EIF2AK2, PYGM, PYGL, IFNA16, IFNA17, TRAF5, JMJD7-PLA2G4B, PPID, H2AC17, VDAC1, IFNA21, TYK2, H2AC18, H2AC16, CAPN2, TRPM7, STAT1, STAT6, SLC25A31, NLRP3, IFNG, H2AZ2, MAPK8, IFNA8, IFNA5, ZBP1, PLA2G4A, CASP1, H2AC25, TRAF2, H2AB2, H2AC6, GLUL, H2AC4, CASP8, IFNA7, BAX, PLA2G4D, BID, IL1A, H2AC7, PLA2G4E, CFLAR, IRF9, H2AJ, STAT4, H2AZ1, SQSTM1, IFNA13, JAK3, PLA2G4B, CAMK2D, TNFSF10, H2AC1, IL1B, SLC25A5, FTL, PARP1, CYBB, BIRC3, RNF103-CHMP3, H2AC20, TLR3, IFNA14, CAMK2A, H2AC12, H2AC11, SHARPIN, H2AB3, H2AB1, PLA2G4F, IFNA10, CHMP7, SLC25A6, CHMP3, JAK1, IFNGR2

Column: 6184802.f2.txt--Unnamed_0
Caption: Supplementary Materials S2: differentially expressed genes of necroptosis in GSE153434  Click here for additional data file
Genes (25): FADD, BIRC3, TNFRSF1A, TNFAIP3, FTH1, MLKL, CAMK2G, TRAF5, JAK2, TLR4, IL33, RNF103-CHMP3, GLUL, STAT3, SPATA2L, HSP90AB1, CHMP4B, CAMK2D, IFNAR2, VDAC1, PYGL, IFNGR1, TNFSF10, RIPK1, PYGB
